Source: Rummagene, which extracts columns of genes from supplementary tables. Genes are given as human symbols even where the study used another organism, and not in the table's order.

Genes (1156): AARS2, ABCC6, ABTB2, ACTN2, ADAMTSL5, ADCK2, ADGRD1, ADSS1, AJAP1, AK7, AKAP4, AKNA, ALPK2, AMDHD1, AMIGO2, AMZ1, ANKFN1, AP3B2, ARHGAP26, ARHGEF2, ARL11, ASPA, ATL2, BEND4, BMX, BTLA, C15orf62, C1QTNF5, C1orf226, C22orf31, C6, C7orf57, CA2, CALHM3, CARMIL2, CASR, CCDC122, CCL22, CCR9, CD300LB, CD300LF, CD79A, CDKN3, CERCAM, CFAP90, CH25H, CHAC1, CHIC1, CIMAP1B, CKMT2, CLEC9A, CLHC1, CNTNAP4, COA4, COL26A1, CPA6, CPT1C, CRABP1, CRHBP, CSK, CYB5D2, CYBC1, DCT, DDX11, DENND3, DGKZ, DIPK1C, DIPK2B, DNAAF1, DNAI1, DSCC1, DTX1, DUOX2, ECE2, ELK3, ELOA, ENKUR, ETV2, EVA1B, F2RL2, FAM20C, FAM228A, FANK1, FHOD1, FMNL1, FOXR2, FOXS1, FSCN1, GFRA3, GIT2, GJB7, GLIS1, GMIP, GNGT2, GPR176, GPR75, GRIA1, GUCY2D, H2AZ1, HAPLN2, HELZ2, HES2, HOXC6, HSD17B6, HSD3B2, HTR2A, ICAM4, IFT56, IGDCC3, IGF2, IL12A, INAVA, ISLR, ITGA2, KCNH3, KCNH4, KIF12, KIF21B, KLB, KLHL33, LGALS4, LHFPL2, LPAR4, LRAT, LURAP1, MAPK11, MAPT, MAST1, MCF2L, MEAK7, MEIOC, MGARP, MIIP, MPV17L2, MSC, MST1R, MSX2, MTREX, MYBPH, MYOZ3, NARF, NBEAL2, NDST4, NEURL3, NFATC2, NFKB2, NFKBIE, NGFR, NLRC3, NLRC5, NMUR2, NXPH3, NYAP2, OAS3, OSBPL2, OSBPL7, OSGEPL1, OTUB2, OTUD3, OTUD7A, OXA1L, OXCT1, OXSR1, P2RX1, P2RX4, P2RY11, P2RY2, P3H2, P4HB, PABPC1L, PABPC4, PACC1, PAFAH1B2, PAFAH2, PALD1, PANK2, PANK3, PAPOLG, PAPSS1, PAPSS2, PAQR3, PARG, PARP8, PATL2, PAXIP1, PCDH18, PCDH7, PCDHB16, PCED1B, PCF11, PCGF3, PCYOX1, PDCD11, PDCD7, PDCL, PDE3B, PDE4C, PDE4D, PDE7B, PDE8A, PDHA2, PDIA4, PDIA6, PDK2, PDK3, PDLIM3, PDPK1, PDS5A, PDS5B, PDXDC1, PDXK, PDZRN3, PEBP4, PERP, PEX1, PEX6, PFDN2, PFKFB3, PFKM, PGAM5, PGAP2, PGAP4, PGAP6, PGBD1, PGBD2, PGD, PGM3, PHF14, PHF3, PHKA1, PHKB, PHYHD1, PIAS1, PID1, PIGM, PIGN, PIGQ, PIGU, PIGV, PIGW, PIK3AP1, PIK3C2A, PIK3C3, PIK3CG, PIK3R1, PIK3R4, PIK3R5, PIM1, PITPNA, PITRM1, PJA2, PKM, PKP1, PKP4, PLA2G10, PLA2G15, PLA2G2C, PLA2G4F, PLAA, PLAUR, PLCB2, PLCB3, PLCB4, PLCL2, PLCXD2, PLD5, PLEKHA2, PLEKHA5, PLEKHB2, PLEKHG2, PLEKHS1, PLIN2, PLIN3, PLP2, PLPP5, PLPP7, PM20D2, PMP22, PNMA3, PNPLA4, PNRC2, POLD1, POLD2, POLE2, POLG2, POLR1E, POLR2C, POMK, POU2F2, PPFIBP1, PPIG, PPIL6, PPIP5K2, PPM1G, PPM1J, PPM1K, PPME1, PPP1R14B, PPP1R1A, PPP1R21, PPP1R37, PPP1R3F, PPP2R1B, PPP2R2B, PPP2R3A, PPP2R5C, PPP2R5D, PPP3CA, PPP4R3A, PPP6R1, PPP6R3, PPWD1, PRCP, PRDM10, PREB, PRELID3A, PRELID3B, PREX2, PRICKLE3, PRKAA1, PRKACA, PRKAG3, PRKAR1A, PRKCQ, PRKCZ, PRKD1, PRMT9, PRNP, PROKR1, PROKR2, PROM1, PROM2, PRPF19, PRPF3, PRPF38B, PRPF4, PRPF40A, PRPS2, PRRX1, PRSS8, PRXL2A, PSD2, PSD4, PSMD11, PSMD12, PSMD5, PSME4, PTCD2, PTEN, PTGER4, PTGES2, PTGIS, PTGR3, PTH1R, PTP4A2, PTPN1, PTPN2, PTPRC, PTPRE, PTPRF, PTPRJ, PTPRZ1, PURG, PUS7, PXYLP1, PYGL, PYGO1, QPCTL, QRICH1, QSOX1, RAB10, RAB11FIP2, RAB11FIP4, RAB11FIP5, RAB1A, RAB1B, RAB21, RAB22A, RAB28, RAB32, RAB3D, RAB3GAP1, RAB44, RAB5B, RAB7A, RAB7B, RABEP1, RABGAP1, RABGEF1, RAD51D, RAD54L, RAD9B, RAI14, RAI2, RALB, RALBP1, RAP2C, RARS1, RASAL1, RASEF, RASGRF1, RASGRF2, RASIP1, RASL11A, RASSF2, RASSF3, RB1, RBBP5, RBBP7, RBL1, RBM18, RBM23, RBM4, RBM47, RBM4B, RBP5, RBPJ, RCAN1, RCAN3, RCC1L, RDH10, RDH13, RDX, REEP4, REEP5, RENBP, REPS2, REST, REV1, RGN, RGP1, RGS6, RHBDD2, RHBDF1, RHBG, RHOBTB3, RHOF, RHOQ, RHOU, RHOV, RIC8B, RIDA, RIMKLA, RIMS2, RIN3, RINL, RIOK1, RIPK1, RIPOR3, RLIM, RMDN2, RMND5A, RNASE4, RNASEH2B, RNASEK, RND1, RNF11, RNF114, RNF121, RNF135, RNF139, RNF14, RNF141, RNF145, RNF146, RNF157, RNF168, RNF19A, RNF2, RNF26, RNF32, RNF38, RNF4, RNF6, RNPEP, RNPS1, RO60, ROBO1, ROCK1, RORA, RPL7, RPN1, RPN2, RPRD1A, RPS6KB1, RPUSD2, RRAGB, RRBP1, RRM1, RRN3, RRP12, RRS1, RSBN1L, RSF1, RSL1D1, RTCB, RTL5, RTN4IP1, RUFY1, RUNX3, RWDD4, RYBP, S1PR2, SAMD11, SAMD8, SAMD9, SAMHD1, SAMSN1, SAP30BP, SARAF, SASS6, SAT2, SBDS, SCAF8, SCAMP3, SCAP, SCARB1, SCFD1, SCGN, SCLY, SCN1B, SCN2B, SCYL1, SCYL2, SDAD1, SDC3, SDF4, SDHA, SEC11C, SEC14L1, SEC16A, SEC22A, SEC22C, SEC23B, SEC23IP, SEC24A, SEC24B, SEC24C, SEC24D, SEC31A, SEC61A1, SEC62, SEC63, SEL1L3, SELENOI, SELENOS, SELENOT, SEMA3B, SEMA3F, SEMA3G, SEMA4B, SENP2, SENP5, SENP6, SEPHS1, SEPSECS, SEPTIN1, SERAC1, SERHL2, SERPINA5, SERPINE2, SETD3, SETD7, SF3A3, SF3B2, SFMBT1, SFN, SFRP2, SFRP4, SFT2D2, SFXN2, SGCA, SGCB, SGIP1, SGK2, SGSH, SH2D3C, SH2D4B, SH3BGRL3, SH3BP2, SH3GL2, SH3GLB1, SH3YL1, SHANK3, SHH, SHPRH, SHROOM1, SIAE, SIAH1, SIAH2, SIAH3, SIDT1, SIGIRR, SIGLEC1, SIL1, SIPA1, SIRT3, SKAP2, SKIC2, SKIC3, SLAIN2, SLAMF6, SLC10A3, SLC10A6, SLC10A7, SLC11A2, SLC12A7, SLC12A9, SLC13A3, SLC14A1, SLC16A2, SLC17A5, SLC19A2, SLC22A4, SLC24A1, SLC24A2, SLC24A4, SLC24A5, SLC25A11, SLC25A21, SLC25A30, SLC25A46, SLC26A2, SLC27A5, SLC2A10, SLC2A4, SLC30A4, SLC30A5, SLC30A6, SLC30A9, SLC33A1, SLC35A2, SLC35A5, SLC35B3, SLC35C1, SLC35E3, SLC35G2, SLC35H1, SLC38A1, SLC38A10, SLC38A7, SLC39A11, SLC39A6, SLC39A7, SLC39A9, SLC43A1, SLC43A2, SLC46A1, SLC4A1AP, SLC4A2, SLC4A3, SLC5A1, SLC5A12, SLC5A3, SLC5A6, SLC66A3, SLC6A15, SLC6A6, SLC7A11, SLC9A2, SLC9A3, SLC9A6, SLC9A9, SLCO5A1, SLF1, SLK, SLTM, SLU7, SLX4IP, SMAD1, SMAD4, SMAD9, SMARCA2, SMARCAD1, SMC3, SMC5, SMC6, SMG5, SMG8, SMIM14, SMIM15, SMOC1, SMPD2, SMS, SMU1, SNCA, SND1, SNRNP200, SNRNP25, SNW1, SNX13, SNX14, SNX25, SNX30, SNX5, SNX8, SOAT1, SOCS3, SOCS5, SOCS6, SOD1, SORT1, SOWAHA, SP3, SPAG1, SPAG7, SPAG9, SPAST, SPATA32, SPATS2L, SPG7, SPHKAP, SPICE1, SPINT2, SPN, SPPL2B, SPPL3, SPTLC2, SPTY2D1, SQLE, SRBD1, SREBF1, SREK1, SRL, SRP54, SRP72, SRPRA, SRRT, SRSF10, SRSF12, SRSF9, SS18, SSBP2, SSH2, SSPN, SSR1, SSR3, SSRP1, ST13, ST3GAL1, ST3GAL3, ST7L, STAM, STARD4, STAT2, STEAP2, STIP1, STK3, STOX1, STOX2, STRADA, STRAP, STRBP, STRIP1, STRN3, STT3A, STT3B, STUB1, STX12, STX18, STX3, STX5, STX6, STXBP2, STXBP4, STYK1, SUCO, SULT2B1, SUOX, SUPT16H, SUPT7L, SURF6, SUSD1, SUV39H2, SVIL, SWT1, SYAP1, SYNDIG1, SYNGR2, SYNGR3, SYS1, SYT9, SYTL4, TAB2, TAB3, TACC1, TADA2A, TAF11, TAF12, TAF5, TAF7L, TAF9B, TATDN1, TBC1D1, TBC1D10B, TBC1D10C, TBC1D12, TBC1D15, TBC1D20, TBC1D23, TBC1D4, TBCD, TBL1Y, TBL2, TBX21, TCEA3, TCF25, TCF7, TDRD3, TECR, TEP1, TESC, TFDP2, TFEB, TGFB1, TGFB1I1, TGIF1, TGM2, TGS1, THAP5, THBS1, THEMIS2, THNSL2, THOC3, THUMPD1, TIAM2, TIFA, TIGD6, TIMELESS, TIMM21, TIMP3, TINF2, TIPARP, TIRAP, TLK2, TLR2, TLR8, TM2D2, TM2D3, TM6SF1, TM9SF2, TM9SF3, TMBIM1, TMBIM6, TMC7, TMC8, TMCO1, TMED3, TMED4, TMED5, TMED8, TMED9, TMEM106B, TMEM116, TMEM120B, TMEM129, TMEM132B, TMEM150A, TMEM181, TMEM184A, TMEM184C, TMEM185B, TMEM192, TMEM209, TMEM214, TMEM245, TMEM248, TMEM254, TMEM255A, TMEM260, TMEM39A, TMEM63B, TMEM97, TMF1, TMTC3, TMX3, TMX4, TNFAIP2, TNFRSF1B, TNFRSF8, TNFSF13B, TNFSF8, TNFSF9, TNK1, TNKS, TNPO1, TOP1, TOP2B, TOPORS, TOR3A, TP63, TPD52, TPRG1L, TPST1, TRA2B, TRAK1, TRAM1, TRAM2, TRAPPC11, TRAPPC6B, TRAPPC8, TREML2, TRERF1, TRIM2, TRIM3, TRIM37, TRIM58, TRIP12, TRMT5, TRMT6, TRNT1, TRPC4AP, TRPV4, TRUB1, TSFM, TSLIG3C, TSPAN13, TSPAN15, TSPAN18, TSPAN5, TSPYL1, TSR1, TSSC4, TSTD2, TTC13, TTC14, TTC17, TTC23, TTC23L, TTC27, TTC38, TTC7B, TTC9, TTI2, TTL, TTPAL, TUBA8, TUBD1, TUBGCP4, TUFT1, TUT7, TWNK, TWSG1, TXNDC11, TXNDC15, U2SURP, UACA, UAP1, UAP1L1, UBA1, UBA2, UBAC2, UBAP1, UBAP2, UBASH3B, UBE2I, UBE2M, UBE2O, UBE2Q1, UBE4A, UBFD1, UBLCP1, UBN1, UBP1, UBQLN4, UBR2, UBR3, UBTD2, UBXN4, UCHL3, UFL1, UGGT1, UGP2, UHMK1, ULK4, UMPS, UNC119B, UNC5B, UNC93A, UNG, UPF3A, UPK3A, USB1, USH1C, USO1, USP1, USP12, USP2, USP33, USP40, USP47, USP5, USP53, USP6NL, USP8, USPL1, UTP15, UTP20, UTP3, UXS1, VAMP1, VARS1, VAV1, VAX2, VCP, VCPKMT, VDAC1, VEGFD, VEZF1, VEZT, VGLL3, VPS11, VPS13C, VPS26B, VPS41, VPS4B, VPS50, VRK3, VSTM5, WAC, WAPL, WARS1, WASHC4, WASHC5, WBP1L, WBP2, WBP4, WDFY2, WDPCP, WDR17, WDR25, WDR44, WDR45B, WDR47, WDR5, WDR7, WDR75, WEE1, WHRN, WIPF1, WIPI1, WIPI2, WNK4, WNT5A, WNT9A, WRN, WSB2, WWC1, WWC3, WWP1, WWP2, XBP1, XCR1, XIAP, XPO1, XPOT, XRCC3, XRCC5, XRN2, YARS1, YEATS4, YES1, YIPF1, YIPF4, YIPF6, YTHDC1, YTHDC2, YTHDF1, YTHDF3, YWHAE, ZBTB11, ZBTB14, ZBTB18, ZBTB32, ZBTB35, ZBTB39, ZBTB43, ZBTB5, ZBTB7B, ZC3H18, ZCCHC7, ZCWPW1, ZDHHC23, ZDHHC24, ZDHHC3, ZDHHC5, ZFAND2A, ZFAND3, ZFAND5, ZFP2, ZFP28, ZFP57, ZFP69, ZFR, ZFYVE16, ZFYVE21, ZHX1, ZMPSTE24, ZMYND11, ZMYND12, ZNF10, ZNF132, ZNF148, ZNF157, ZNF180, ZNF19, ZNF213, ZNF227, ZNF234, ZNF236, ZNF25, ZNF296, ZNF322, ZNF329, ZNF333, ZNF34, ZNF35, ZNF350, ZNF354A, ZNF383, ZNF385C, ZNF385D, ZNF398, ZNF414, ZNF416, ZNF425, ZNF436, ZNF45, ZNF513, ZNF514, ZNF527, ZNF532, ZNF570, ZNF572, ZNF573, ZNF577, ZNF583, ZNF615, ZNF624, ZNF638, ZNF644, ZNF652, ZNF683, ZNF684, ZNF699, ZNF786, ZNF789, ZNF792, ZNF830, ZNF831, ZNRF3, ZPR1, ZSCAN21, ZSCAN26, ZSWIM1, ZSWIM3
Column: ppat.1007950.s010.xlsx-Sheet1-Unnamed_1
Caption: Fig. GO analysis (biological process) for the gene list derived from the blue module (**S5 Table**)  Gene members of modules correlated with the CD3+ T lymphocyte susceptibility phenotype/CXCL16 genotype (blue and lightyellow) following weighted gene co-expression network analysis of 12,303 genes.(XLSX)  Click here for additional data file

Genes (36): ACTB, BATF, CCL5, CD160, CD244, CD274, CD40LG, CD44, CD69, CTLA4, CXCL10, CXCL11, CXCL9, CXCR3, DGKA, EOMES, FASLG, FOS, GAPDH, GUSB, HAVCR2, IFNG, IKZF1, IL2, IRF4, JUNB, LAG3, NFATC2, NFKBIA, PDCD1, PRDM1, SEMA7A, STAT1, STAT2, TBX21, TNF
Column: ppat.1007950.s014.docx-0-Gene
Caption: Expression levels of selected genes were determined by RT-qPCR (**S9 Table**)  Primers designed for gene expression analysis by RT-qPCR.(DOCX)  Click here for additional data file

Genes (45): CAMK4, CD160, CD2, CD3D, CD3E, CD3G, CD40LG, CD44, CD5, CD6, CD7, CD8A, CXCR3, EOMES, ETS1, FASLG, GIMAP4, GIMAP8, GPRIN3, GRAP2, GZMA, GZMK, IKZF1, IL18RAP, IL7R, INPP4B, ITK, KLRK1, LAT, LCK, NELL2, NLRC3, PDE3B, PRKCQ, RASGRP1, SH2D1A, SLFN5, STAT4, SYTL2, TBX21, THEMIS, TRAT1, UBASH3A, ZAP70, ZNF831
Column: ppat.1007950.s009.xlsx-Sheet1-Unnamed_3
Caption: protein (NLRC4) were among the strongly correlated genes (r ≥ 0.8; Table 3 and **S4 Table**)  Genes positively correlated to CXCL16 and CXCR6 (R2 greater or equal to 0.5) and differentially expressed in long-term carrier stallions.Correlated genes were identified using the immune database Immuno-Navigator and intersected with the differentially expressed genes identified in the long-term carrier stallions (n = 3) compared to short-term carrier stallions (n = 6).(XLSX)  Click here for additional data file

Genes (51): CARMIL2, E2F2, EBF1, EHF, ELL2, EOMES, EPAS1, ETS1, ETV2, ETV5, FLI1, GNE, GRHL1, HIF3A, HOXA5, HSF5, IKZF1, IKZF3, IRF1, IRF4, IRF7, KLF6, LBX2, MEF2A, MEF2C, MSX2, NFATC2, NFATC4, NR2C1, POLE4, PRDM1, RBL1, RBPJ, RNH1, RYBP, SMAD1, SOX8, SPI1, STAT4, TAF9B, TBX18, TBX21, TCEA1, TP63, TRERF1, ZEB1, ZEB2, ZHX1, ZNF350, ZNF423, ZNF770
Column: ppat.1007950.s012.xlsx-Sheet1-S7_Table_Gene_members_in_each_module_n_5_modules_following_weighted_gene_co-expression_analysis_of_494_transcription_factor_genes_in_CXCL16S_stallions
Caption: genes. From the module eigengene dendrogram, we clearly identified a module (green, 51 genes [**S7 Table**)  Gene members in each module (n = 5 modules) following weighted gene co-expression analysis of 494 transcription factor genes in CXCL16S stallions.(XLSX)  Click here for additional data file

Genes (102): AFF1, AFF4, ATF3, BATF, BRD1, BRPF3, C1D, CAMTA1, CAMTA2, CASP8AP2, CREBBP, CTCF, DIDO1, DPF3, EGR1, EIF3H, ELL3, EMX2, EP300, ETV7, FIZ1, GCM1, HLF, HNF1B, HNF4A, HOXA7, HOXB6, HSF1, IFI35, IRF8, IRF9, JADE2, JADE3, KAT6A, KAT6B, KAT7, KDM5B, KLF3, KLF5, L3MBTL3, MBTD1, MED25, MEF2B, MEF2D, METAP1D, MLLT10, MNDA, MYBBP1A, MYT1L, NFAT5, NFATC3, NFIB, NR1D1, NR3C1, NR4A2, PAXBP1, PHC1, PHC3, PHF10, PLAGL2, PPARA, RARB, RCOR1, REL, RFX3, RFX7, RXRA, SCML1, SERTAD2, SF1, SFMBT2, SIM1, SMAD7, SMARCC1, SMARCC2, SOX10, SP2, SSBP3, ST18, TBX2, TCF20, TEAD1, TEAD2, TFAP2A, TLE3, TSHZ1, TSHZ2, ZBTB4, ZBTB44, ZFPM2, ZHX2, ZNF142, ZNF341, ZNF473, ZNF521, ZNF574, ZNF639, ZNF646, ZNF672, ZNF704, ZNF784, ZNF862
Column: ppat.1007950.s012.xlsx-Sheet1-Unnamed_1

Genes (56): ATF5, ATXN3, DRAP1, E2F1, E2F6, ELF3, ERG, ETV4, GFI1, GTF2B, HOXB5, ING2, KAT8, KLF11, LITAF, MED27, METTL14, MLX, MTF2, MXD1, NFXL1, NFYC, NMI, NR1H3, PGR, PHTF2, PPARG, QKI, RBBP8, RFX5, RUNX2, SCML2, SCML4, SIX2, SMYD2, SNAI2, SSBP4, STAT3, STAT5B, TAF4B, TCF12, TCF3, TFCP2L1, TLE4, VDR, XPNPEP2, ZC3H8, ZFP69B, ZNF143, ZNF169, ZNF280C, ZNF558, ZNF619, ZNF71, ZNF814, ZZZ3
Column: ppat.1007950.s012.xlsx-Sheet1-Unnamed_2

Genes (188): AFF2, ATF4, BATF3, BCLAF1, BRCC3, BRF1, BRF2, BRPF1, CARMIL1, CC2D1B, CDCA4, CDIP1, COPS5, CTTN, DEAF1, DPF2, E2F4, E2F8, ELF1, ELF5, ELK1, ELK4, ELL, ERF, ESRRG, ETS2, ETV1, ETV3, ETV6, FOS, FOSL2, FOXF1, GRHL2, GTF2F1, GTF3C5, HCLS1, HDGF, HIF1A, HINFP, HMGA1, HOXA6, HOXB7, ID1, ID2, ID3, IKZF2, IKZF4, ING3, ING4, ING5, IRF2, IRF5, IRF6, IRX1, IRX2, IRX3, IRX6, JDP2, KAT5, KDM4A, KDM4B, KDM4C, KDM5A, KDM5C, KHDRBS1, KHDRBS2, KHDRBS3, KLF10, KLF12, KLF7, KLF8, L3MBTL1, L3MBTL2, LIMA1, LRRFIP2, MARVELD2, MAX, MEOX1, MEOX2, MGA, MIDEAS, MLLT1, MLLT6, MLXIPL, MMS19, MXD4, MYC, MYCL, NFATC1, NFIA, NFIC, NFIX, NR1H2, NR2C2, NR3C2, NR4A1, NR6A1, NRF1, OCEL1, OCLN, OSR1, PEPD, PHC2, PHF1, PHF14, PHF19, PHF3, PLAG1, PPP1R37, PQBP1, PROX1, PSIP1, PURG, RAI1, RB1, RBBP8NL, RCOR3, RELA, RFX2, RSF1, RXRB, SAMD11, SCMH1, SFMBT1, SIX5, SLC2A4RG, SMAD2, SMAD5, SMAD9, SP3, SP6, SRF, SSBP2, STAT1, STAT2, STAT6, SUPT20H, SUPT6H, TAF2, TAF6, TCEA2, TCEA3, TEAD3, TEAD4, TEF, TFAP4, TFDP2, THRA, TLE2, TP53, UBP1, VAX2, VGLL3, XPNPEP1, YEATS2, YEATS4, ZBTB16, ZBTB21, ZFP57, ZFP69, ZFP90, ZFPL1, ZNF10, ZNF180, ZNF236, ZNF280D, ZNF281, ZNF329, ZNF345, ZNF384, ZNF395, ZNF398, ZNF554, ZNF555, ZNF599, ZNF606, ZNF618, ZNF629, ZNF644, ZNF649, ZNF684, ZNF691, ZNF740, ZNF77, ZNF782, ZNF786, ZNF875, ZZEF1
Column: ppat.1007950.s012.xlsx-Sheet1-Unnamed_3

Genes (95): ARID3B, BATF2, BCLAF3, BNC2, CFAP20, DACH1, DACH2, DBP, DLX3, E2F3, E2F5, EBF4, EGR2, EGR3, ELF2, ELF4, ELK3, ESR1, ESR2, ESRRA, FOSB, GABPA, GCFC2, GRHL3, HNF4G, HOMEZ, HOXC6, HSF2, IKZF5, IRF3, IRX4, JUNB, KLF4, KLF9, LRRC73, MLXIP, MTF1, MYRF, MYSM1, NFYA, NPAS4, NR1D2, NR2F1, NR2F2, NR4A3, OSR2, PHTF1, PPARD, PSMD14, RARA, RARG, RBL2, RBM43, RELB, RFX4, RUNX1, SIX1, SIX4, SMAD3, SMAD4, SOX9, SP4, SPDEF, STAT5A, TAF1B, TBP, TBPL1, TBX20, TBX6, TCEANC, TCEANC2, TCF4, TFAP2B, TFAP2C, TFCP2, THRB, TLE1, TP73, TSHZ3, VGLL1, ZBTB24, ZC3H4, ZNF133, ZNF148, ZNF197, ZNF248, ZNF276, ZNF292, ZNF544, ZNF576, ZNF597, ZNF613, ZNF614, ZNF668, ZNF821
Column: ppat.1007950.s012.xlsx-Sheet1-Unnamed_4

Paper: PMC6692045
